Paper: PMC9822999
Source: Rummagene, which extracts columns of genes from supplementary tables. Genes are given as human symbols even where the study used another organism, and not in the table's order.

Column: 41467_2022_35238_MOESM9_ESM.xlsx-Ouija_pseudotime_input-Ouija_pseudotime_input_genes
Caption: transcripts associated with T cell activation or dysfunction (Supplementary Fig. 9B and Supplementary Data **6**)  Supplementary Data 6
Genes (23): CX3CR1, SELL, CD38, CD69, IL7R, TCF7, PRF1, TIGIT, FASLG, CTLA4, HAVCR2, CXCL13, KLRG1, FCGR3A, TNF, GZMB, CD27, GZMK, CCR7, PDCD1, IFNG, ENTPD1, LAG3

Column: 41467_2022_35238_MOESM9_ESM.xlsx-T_attracting_signature-Genes_included_in_T_cell-attracting_signature
Caption: transcripts associated with T cell activation or dysfunction (Supplementary Fig. 9B and Supplementary Data **6**)  Supplementary Data 6
Genes (11): CCL2, CXCL11, CXCL16, CCL21, CCL5, CXCL10, CCL17, CXCL12, CXCL9, CCL3, CCL4

Column: 41467_2022_35238_MOESM9_ESM.xlsx-T_suppressing_signature-Genes_included_in_T_cell-suppressive_signature
Caption: transcripts associated with T cell activation or dysfunction (Supplementary Fig. 9B and Supplementary Data **6**)  Supplementary Data 6
Genes (12): HLA-G, IDO1, TGFB2, PDCD1LG2, CD274, HLA-E, TGFB1, CCL22, CD86, CD80, LGALS9, IL10

Column: 41467_2022_35238_MOESM11_ESM.xlsx-LR_interaction_means-Unnamed_4; 41467_2022_35238_MOESM11_ESM.xlsx-LR_interaction_pvalues-Unnamed_4
Caption: infers intercellular networks from single-cell transcriptomic data based on a manually curated ligand-receptor (LR) database5**8**  Supplementary Data 8
Genes (476): FPR3, ICAM2, CALCA, APELA, WNT2B, IFNA1, SEMA3E, CXADR, CCRL2, CD70, CD8A, CD96, GRN, NTF3, CER1, POMC, FZD6, TNFRSF13C, KNG1, EPO, IFNL3, CHRNA7, LAMA3, RYK, CXCR3, ADRB2, CCR6, EGFR, TIMP1, GRIN2A, EPHA3, ACKR2, FN1, RSPO1, VGF, GIP, IGFL2, IGF1, LAMP1, TFRC, FGF19, ICAM4, WNT2, TNFRSF8, LEFTY1, CD27, ADORA1, PLXNB1, CXCR6, IL16, INSL3, RSPO3, APP, GRIN2D, CCL22, HLA-A, COL9A1, FGF2, KLRB1, GPR19, CD200, FZD7, CRTAM, CD46, SAA1, ERBB4, PPBP, MMP2, NECTIN1, FCGR2A, COL24A1, EDA, CSPG4, TNFSF4, HLA-DQB2, RLN1, EPHB4, CMKLR1, C3, WNT7B, NCAM1, PPY, SPP1, CCL4, COL1A2, LTA, LGR4, GPR42, EPHA2, KIR2DL3, CCR7, OXT, NGFR, COL4A4, COL15A1, NCR3, COL22A1, NRP1, EPHB1, LGALS9, SELE, IGF2, COL8A2, CRH, TNFRSF1A, CD80, CCL16, LRP1, GAL, COL9A3, CXCL3, NPR1, MST1, PDCD1, WNT4, ACKR3, PYY, ACVR2A, COL6A1, BDNF, PTHLH, CD52, CD40, CCR2, INHBE, DLL4, VEGFA, MIF, PMCH, HLA-G, CXCL10, ADGRV1, COL2A1, CCK, DLK1, PRL, COL3A1, AVP, PGRMC2, COL4A3, CXCL2, COL20A1, FGF18, GPR37L1, HLA-DPB1, LILRA4, NOTCH1, IFNL1, ACE2, PLXNB2, LAIR1, NGF, NPR3, CCL25, GPR75, MERTK, PF4, CD160, FGF17, PDGFA, CXCL17, LAMC1, TYRO3, NTF4, EFNA1, CXCL11, COL13A1, TNFRSF13B, TGFB1, GLP2R, TNFRSF1B, GRIN2B, IL6, NOTCH3, CCR5, CD226, TNFSF15, FLT3, EPHA8, ANGPT2, VEGFD, NAMPT, CD48, CCL21, IL37, FGFR3, IFNA2, BTLA, COL6A3, TNFSF13, TNFSF18, F2, FGF7, CD28, CCR8, NPR2, WNT3, TNFSF11, ADGRL1, TSLP, NTSR1, IFNB1, DSG1, MDK, FGFR4, SEMA7A, SCT, ADORA2B, NRP2, CSF2, SIRPA, CMKLR2, CXCR2, PROS1, COL10A1, GPR37, TNFRSF10A, CSF1R, CCL3, GRP, IGFL1, TGFB2, PLXNC1, ICAM3, MADCAM1, EFNA4, CXCL5, TNC, COL5A2, NOTCH4, CCL1, COL5A3, WNT3A, CEACAM6, EPHB3, NTRK1, GDNF, ADORA2A, HLA-DPA1, EFNB2, COL16A1, JAM3, COL11A1, GAST, IAPP, COL17A1, DLL3, C5AR1, EFNA5, CEACAM1, NECTIN2, ADORA3, PDGFRA, CD44, IL15, CSF3, COL6A2, HLA-B, PECAM1, DPP4, PVR, FPR2, TNFSF10, TNFRSF11B, LGR5, FLT1, FGFR1, HLA-C, OMD, GPHA2, COL6A5, COL28A1, CD74, VTN, NOTCH2, COL4A2, COL27A1, FGF10, IL13, CD55, SEMA4A, APLNR, CADM3, ROS1, KISS1, COL4A6, XCR1, SELP, PTGER3, SELL, TNF, GDF11, CDH1, CALCB, TNFSF9, F11R, TGFB3, TTR, WNT1, LEFTY2, FCER2, EDN2, PTPRC, AGT, QRFP, CD47, EREG, WNT7A, COL5A1, DSG2, PDGFRB, JAM2, COL4A1, CD99, WNT5A, CCL8, ARTN, CADM1, C5, MET, CRLF2, DSC1, EFNA2, FAM3C, CD1D, GALR2, COL26A1, ICOSLG, CALCR, IFNA5, LTBR, CCL7, THBS1, EPHB6, PODXL, L1CAM, CCL19, TBXA2R, CD40LG, INHA, BMP7, ANXA1, GALR3, SPN, SCGB3A1, COL19A1, FZD9, FLT4, HLA-DRB1, LRP5, COL14A1, COL1A1, GHRHR, NRG1, CXCR1, DLL1, GDF9, PLD2, TNFSF12, PTN, VIP, CXCL13, COL8A1, ALOX5, CCL2, COL7A1, CTLA4, PLG, CLEC2B, CCL11, CD6, IFNE, VWF, CXCL1, FFAR2, CD2, COL21A1, F10, CCR3, ADCYAP1, IL1B, FBN1, KLRF2, IFNL2, NMU, TNFSF14, EPOR, GHRH, CCL3L3, PTGIR, TNFRSF10B, TNFRSF10C, DSC2, ACKR1, CORT, IFNG, IGFL3, PRLHR, EPHA4, RXFP4, GCG, BTC, CCL5, RSPO2, FAS, IL4, PDGFB, COPA, EPHB2, BMP8B, FGF1, HLA-F, CCL4L2, AGRP, CEACAM5, HLA-E, COL6A6, KDR, FGF4, CCR10, VSTM1, COL4A5, JAG1, NRG3, COL11A2, COL18A1, FGF5, TNFRSF17, PLA2G2A, FGFR2, MSTN, RSPO4, HCRT, LRP6, CCR4, CSF1, NRG2, CCR1, EPHA1, GUCY2C, TEK, CXCL12, ESAM, RLN2, COL9A2, BMP2, KLRG2, EFNA3, HGF, PROKR1, IDE, THY1, NRTN, VCAM1, ADGRG5, GH1, GP1BA, ICAM1, SEMA5A, CRHR2, AXL, TG, UCN, CD72, TIGIT, LEP, ERBB3, TFF1, CCN6, COL12A1, EGF, XCL1, CX3CR1, PLAUR, KIT, CXCL8

Column: 41467_2022_35238_MOESM11_ESM.xlsx-LR_interaction_means-Unnamed_5; 41467_2022_35238_MOESM11_ESM.xlsx-LR_interaction_pvalues-Unnamed_5
Caption: infers intercellular networks from single-cell transcriptomic data based on a manually curated ligand-receptor (LR) database5**8**  Supplementary Data 8
Genes (479): NTS, EFNA3, GHR, SEMA7A, CCL18, GRN, IGFLR1, CCL20, EDA2R, BMP8A, NECTIN1, MC2R, GPR35, WNT7A, NPY2R, CXCR4, GPRC5B, GPHA2, GDF11, MET, INHBB, MARCO, CD86, GRIN2C, WNT5A, CD1D, INHBA, SEMA3C, CD200R1, KLRG1, FGFR4, FPR2, ULBP2, GRPR, DLK1, CCR10, LRP1, JAM3, VEGFB, FPR3, CXCR2, TNF, GHRL, KISS1R, FGF7, DSG2, LIF, RARRES2, CCR7, IL18, SIRPA, TGFBR3, TIGIT, GPI, IL19, BDKRB1, ACKR3, SIRPG, CD34, CXCL9, FGF23, CCL23, PDGFRB, CEACAM5, FZD1, CCR4, NTF3, CADM4, IL7, IL15RA, VEGFC, TYRO3, BST2, AVPR1A, CNTF, AMH, CCR3, CD36, MC4R, CD22, FAS, LGR4, TNFRSF18, AIMP1, AVPR2, ERBB4, MIF, IGF2R, EFNB2, CCKBR, PTH2R, PTPRR, ANGPT4, IL24, CD40LG, ADGRE5, SCGB3A1, ULBP1, EFNA4, NGFR, EPHB1, CCR8, PTGER4, CD44, SEMA4D, VSIR, PSAP, LILRB4, XCL1, PDGFD, BMP5, NETO2, AGER, SLURP1, ITGAL, CCL19, CLEC2D, GAS6, QRFPR, AXL, ADGRV1, CD38, CX3CL1, IL33, TNFSF13, EPHA1, SEMA3A, SELL, NECTIN2, ULBP3, TNFRSF14, SLC1A5, CLEC2A, ACVR2B, PRLH, TGFB1, EPHA6, EFNB3, BMP2, SIGLEC10, CCL5, EPHA5, MSTN, GCG, INHBE, PLXND1, EGF, EFNA5, CELSR2, TNFSF8, CCR2, TNFSF13B, FGF5, IDE, CAMP, IL15, RSPO3, ADRB2, INSL3, CNR2, CD83, CD226, PTN, ACKR4, PTPRK, FGF8, HBEGF, IL11, CCL7, CD70, EPHA8, NPY1R, FAM3C, FGFRL1, RAET1L, CSF1, MCHR1, NCAM1, WNT4, DLL3, PLXNB3, DPP4, NOTCH3, KIR3DL1, COPA, SIGLEC1, CELSR3, LDLR, EPHB3, ASGR1, ALB, ERFE, FLT3LG, CCL4, FZD4, CCL14, TNFRSF1B, ALOX5AP, CXCL12, CSF3R, C5AR1, CADM1, IL17A, IL37, AREG, BDNF, WNT5B, CD177, IL36G, P2RY6, TEK, GCGR, ADCYAP1R1, PTPRZ1, GDF3, FGF9, IL6, IL25, CCR5, RSPO1, KIR2DL3, EFNB1, PTH1R, PDGFRA, FPR1, WNT2, CD244, IL26, CD58, CCL11, OSM, FZD5, CKLF, NODAL, CCL3L3, PRL, CD24, ADGRG5, KLRC2, DDR1, SORT1, IL5, C3AR1, OGN, HRH1, SEMA4G, PDCD1LG2, NRG4, CXCL16, EPHA4, WNT3, VIPR1, GHRHR, SLAMF1, TNFSF11, LSR, SLC7A1, IGF1R, XPR1, OXTR, RXFP1, NTRK3, KLRF1, KLRC1, LTB, ANGPT1, JAG2, CXCR5, ICOS, CCL27, IL3, FGFR3, NCR3LG1, IL22, EPHA2, NTF4, ARF1, CR2, TNFRSF4, L1CAM, GAL, CCL4L2, FAM3B, KDR, CXCR1, CRIPTO, IL1RAPL1, EPHA3, NMUR1, MST1R, CCL13, NMUR2, JAG1, LILRB1, FZD2, CSF3, NAMPT, COLEC12, APP, NOTCH4, SORL1, PRLR, IL13, CCL3, ERBB3, DAG1, VIPR2, LCK, GUCA2B, CSF1R, ENHO, KIR2DL1, FLT1, HCRTR1, IL1A, TNFRSF11A, VSTM1, PGF, VEGFA, CXCR3, LILRB2, MICA, GRIN2B, ENTPD1, SSTR1, AGTR1, NTRK1, IL1RN, MS4A4A, FCRL4, IL13RA2, ADM, APLN, SPN, CLEC4M, CCL8, CD96, WNT11, BMP7, RAET1G, CCL2, CCL17, BMPR1A, TNFSF10, GDNF, TNFRSF12A, ALCAM, HEBP1, EPGN, FGFR2, ADGRG3, SEMA3F, SELPLG, RSPO2, KL, GLG1, CD47, BMP3, CEACAM1, ALK, PLAUR, SELE, GDF5, KLRK1, FASLG, NPY5R, ADM2, CXCL6, TGFA, BTC, IL10, TNFRSF1A, TMEM219, CCL26, PILRA, NTRK2, IL1B, EPHB2, ANTXR1, KITLG, CD274, MC1R, EPHA7, IL34, SEMA4C, CSF2, IL20, KIR3DL2, MICB, BMP4, LGR6, RSPO4, GUCA2A, RYK, ROR2, GDF6, CCL28, CALCR, ESAM, CCR1, DSC2, MC5R, EPOR, WNT1, IL4, DLL4, CRHR2, LTBR, IL36RN, NRG1, EDAR, INSL5, PDGFC, IL16, ACKR1, CXCL5, NPPC, TNFSF9, LEPR, FZD3, SEMA6D, UCN2, FZD10, BMP6, HLA-E, CD80, IFNL3, TNFRSF25, FLT4, IL21, F11R, EPB41L1, PROK2, CD209, NOTCH1, TNFRSF9, WNT3A, DSC1, RPS19, TNFRSF17, HCRTR2, YARS1, OSTN, PTPRS, HGF, TNFRSF10D, PRLHR, CCL15, CLCF1, NECTIN3, HAVCR2, CCR9, ROR1, FGFR1, FZD8, EGFR, C5AR2, HRH4, GPRC5D, XCL2, CEACAM6, APLNR, BAG6, DSC3, EPHB4, GDF10, EDNRA, GDF7, RAET1E, MRC1, MRC2, NOTCH2, NECTIN4, SMO, CADM3, GALR1, IL2, IL17C, RIPK1

Column: 41467_2022_35238_MOESM6_ESM.xlsx-T_cluster_DE_analysis-Unnamed_6
Caption: The resulting gene-by-cell matrices from CellRanger were transformed into Seurat objects (Seurat v**3**)  Supplementary Data 3
Genes (984): CENPF, HCST, RPL34, MT-ND1, AURKB, STMN1, BATF, IL6ST, TCF7, FAM107B, AHI1, NUSAP1, GPR65, MT-ND3, ANP32B, CCNH, BIRC3, PDIA6, SPINK2, OAS3, KPNA2, TNFRSF4, TTF2, MZT2A, DIAPH3, TYMS, TGIF1, SAMD9, KIF4A, UBE2L6, METRNL, TOX, IER2, XBP1, ACSL4, RPS24, HLA-DRB1, SUB1, SUMO2, IER5L, DUSP4, SERPINH1, TERF2IP, RPL7A, NASP, MAZ, IFIT3, CKAP2L, PRF1, UBB, PLSCR1, CD52, TUBA1B, IFI35, LIMA1, UBE2B, TXN, NSD2, USP1, ZNF292, RNF19A, LIG1, SNRNP25, TLE5, TYROBP, NCOR2, GCNT1, RPS8, CENPM, LTA4H, COTL1, MCL1, ALOX5AP, FEN1, CENPA, NOP58, GAPDH, DSTN, GADD45B, CH25H, IFIT2, ATP5MF, SH2D2A, VPS37B, ADGRG3, SAC3D1, RHOG, MT1E, SAMSN1, SLA2, PSMB2, NEU1, UBE2C, PRDX1, H3-3B, ATP5MC3, SYAP1, SNRPD3, SLC16A3, NT5C3A, MFGE8, MX2, IFI27, HERC5, LSP1, ZC3H12D, BANF1, GADD45G, TBC1D4, RPS12, RAD51AP1, SPRY1, HELZ2, ADGRE5, COXFA4, GMNN, VCAM1, PPIA, TNFSF9, NDUFV2, TALDO1, ABI3, H4C3, TPI1, FYB1, GPR171, SP110, CEBPD, FTH1, MCTP2, TP53INP1, ZFP36, HLA-C, CRTAM, PPM1G, GBP5, CKLF, RPS26, BIRC5, UBE2S, PRDM1, PGAM1, CD9, TNFRSF1B, CCL3, KLRF1, NDFIP2, CD3G, STK17B, MELK, PARP8, CPM, NFAT5, TMEM106C, ZFAND2A, ELL2, LEPROTL1, HNRNPD, DRAP1, CX3CR1, PGM2L1, HMGB1, ESCO2, DUSP1, ARID5B, ADGRG1, CREM, RSAD2, JMJD6, NUDT1, BRCA1, CD83, STK17A, PLK1, HLA-DPB1, TACC3, SAMD9L, RPS29, KIFC1, CNOT2, KLF3, RPL19, PPM1K, FOS, PSMB8, NR4A2, SRSF10, TK1, BUB3, NKG7, DNAJA4, RASGEF1B, SAE1, H2AX, UGP2, CENPK, CNTRL, CXCL13, TUBB4B, PSMA7, PAG1, STK4, CDC42EP3, EIF5, DUSP2, BLOC1S1, SP100, SKIL, PTMA, HLA-DQA1, EFHD2, RPL8, IFITM1, IL7R, IRF2BP2, RPS25, CXCR6, PA2G4, RPL35A, NUF2, ID2, N4BP1, KIF15, CLSPN, NR4A1, PRMT9, RPL4, ARL6IP1, CCR7, RAP1B, GIMAP4, TMPO, DUSP16, CALM1, H3C8, USP18, CHCHD2, CD2, GTSE1, PLK3, TRIM38, ATP5MC2, PGK1, MRPL51, GADD45A, VAV3, JMY, MXD1, SYTL3, DNPH1, ZFAND5, CCND3, DDIT4, SLC5A3, RAB9A, LST1, CNOT6L, IQGAP1, GNG5, CEP152, TMSB4X, CHMP1B, CORO1B, XPO1, DUSP5, BTG3, FXYD5, RPL38, CD40LG, RPL23A, NCAPD2, DLGAP5, PIM2, OAS2, SESN3, BRCA2, RPL41, THADA, PSMC3, PPP1R2, CDC6, RPS23, H2AZ2, ZEB2, KLF6, CCL4L2, CLIC3, KNL1, UBC, KIF11, ADAR, NR4A3, KRT81, KLRB1, ATP1B3, CD81, LRRFIP1, MALT1, HMGB3, DHFR, RHOA, CCL5, ENTPD1, MAGEH1, SRGAP3, TTN, S100A6, RPS27A, RAN, IGFL2, SET, BCAS2, IKZF3, UQCRQ, S1PR4, TUBB, HP1BP3, ARPC5, PTTG1, SLC7A5, S100A10, HLA-DMA, SNRPD1, PTPN4, FKBP5, CITED2, NFKBIA, ELOB, ICOS, ZBED2, CTSC, FCGR3A, COX8A, TNFSF4, MT-ND4, SMAP2, LSM3, PSMB3, RPL31, NINJ1, CFLAR, ISG20, IL2RB, CD247, YWHAQ, PTMS, CCL4, CMC1, LDLRAD4, IL21R, CFL1, HSPA8, MZT2B, DNAJC9, TNFAIP8, MATK, CD3E, FGL2, SRSF2, BICDL1, IKZF2, RACGAP1, HLA-DQB1, PRC1, ATAD5, MFHAS1, RPA3, VIM, ANXA1, CCDC34, EIF1, NFE2L2, RORA, CDK1, ERH, CST7, CCNA2, SNRPF, LAYN, HELB, SLAMF1, CRYBG1, EPSTI1, RIPOR2, ABHD17A, C12orf75, DNAJB6, GNLY, RPS27, MAP3K8, TPX2, RAB27A, KLRD1, PLIN2, TSPYL2, KLRC2, APOL6, CCNB1, STING1, ARL4A, WDR1, GBP1, FOSL2, NMI, SAP30, IGFBP7, PIK3R1, HMGN1, BTLA, PTPN7, XCL2, ISG15, TNF, LAT2, PNPT1, CTSA, RPS5, RPS21, CDCA8, INPP5F, APOBEC3G, GLRX, YWHAB, ACTG1, NCR3, PIM3, RBX1, TOP2A, RPL30, ICA1, H2AZ1, CD27, ZBP1, DDX60L, ZNF683, CCDC167, CXXC5, ITGA1, GOLGA4, PDCD4, LITAF, RPSA, SNRPB, GBP2, MAD2L1, CALM2, ITGB2, RPL11, TUBA1A, TRIM22, PARP14, NPM1, SGO1, FLNA, IGFBP4, PHF11, SHCBP1, MCM5, AREG, TANK, FXYD7, IFNG, RGS2, TNFRSF9, YBX1, KIT, HAVCR2, LSM4, YWHAH, TAMALIN, RPL10, CBX3, CD200, KIF2C, YES1, MT2A, CD4, EGR1, GBP4, HIRIP3, PDE4A, NUCB2, SNRPE, SPOCK2, PBXIP1, DAPP1, MX1, TNFRSF25, LMNA, DNAJB4, MTHFD2, HSP90AB1, MAFF, FOSB, STAT1, ANAPC11, LGALS1, S100A4, SMCO4, CLEC2B, IER3, CD8A, SKA2, CD7, POU2F2, CACYBP, VEGFA, IDH2, STAT3, ANP32E, IFI16, NFKB1, GEM, GK, CD300A, RPL21, GNPTAB, CAPG, GRSF1, PELI1, PARP9, CXCR4, ALYREF, ASPM, OASL, SMC4, FOXP3, TIMP1, LY6E, LGALS3, ARHGAP11A, DBI, TNFRSF18, PHF19, MCM7, SQSTM1, CHN1, ATAD2, MT-CO2, SEC11A, NFIL3, PRRG4, ARL6IP4, SMC1A, CCND2, CENPN, CTSD, FANCI, RPL37A, TRAT1, G0S2, CMPK2, TOB1, DDHD1, SELENOK, KIF14, NDC80, ZNF331, SPRY2, HLA-DPA1, SOCS1, HNRNPR, EMP3, TXNIP, TUBA1C, RILPL2, SUN2, ATP5IF1, BBLN, MBD2, CBX5, HLA-A, CDKN3, FRMD4B, H1-10, PCLAF, NAP1L4, TOX2, STAM, EZR, CKS2, IFIH1, SOX4, KIF20B, RANBP2, NUB1, CEBPB, SAT1, RPL13A, RPL15, NCAPG, CLTA, NABP1, GZMB, AURKA, DUT, RANBP1, KDM6B, PSMA4, RGCC, YPEL5, MACROH2A1, NSD3, SATB1, GSTP1, SERPINB9, CDC20, RNF125, HTATIP2, FDPS, RPL3, KLF2, CASP1, MYL6, EZH2, MASTL, SMS, CCDC6, HLA-DRB5, PTGES3, SNRPG, BTG2, HSPA4, SMARCA2, HSPH1, MYC, LTB, IFIT1, EEF1A1, COX5A, EEF1B2, JUNB, HSPA1B, CALM3, IFITM2, AGFG1, CLK1, ARMH1, RPLP2, ANLN, CYCS, KIF23, RPS15A, HNRNPA2B1, GABARAPL1, MKI67, MYBL2, H2AC20, CD28, BARD1, CEP295, PPP1CA, SOD1, ANKRD37, CENPX, DDX60, GNG2, MYADM, ZFP36L2, FAM177A1, BAG3, UCP2, ZNRF1, DCTN3, PRKX, HSP90B1, DOK2, HMMR, IFI44L, ODF2L, NCAPH, MIS18BP1, TAGLN2, RIGI, JUND, CYSLTR1, CD55, XRN1, HSPE1, UBE2T, HOPX, LAG3, PSMB9, B3GNT7, SMC3, HLA-B, CHST12, EIF2AK2, C1orf21, HNRNPAB, MYL12A, RPL22, H2AC6, TOMM7, LDHB, FOXM1, MT-ND5, PPP2R5C, CCR6, SLC25A5, GATA3, SRGN, CORO1A, FCER1G, PLAAT4, HSPA6, TNFAIP3, BHLHE40, PHLDA1, IRF1, MCM3, CENPE, TSHZ2, HIF1A, PTPN12, CLEC2D, NAP1L1, HSH2D, RPL18, RPL32, ASF1B, FAS, POLR1E, CD44, CIP2A, BPGM, EVL, TNFSF14, SAMD3, AKAP5, FKBP1A, PRDM2, FUS, HDGF, SELL, CHEK1, RNF213, IRF7, CNIH1, PLAC8, SMCHD1, TPT1, SUZ12, KRT86, ANKRD28, PPP1R15A, H1-5, TMIGD2, RNASEH2C, RHBDD2, ARL4C, RPS3, FBXO5, ARPC2, IKZF4, NCOA7, NDUFS6, G3BP2, CD84, CYBA, OAS1, TNIP2, PDCD1, BTG1, CMTM6, GZMA, BUB1, ACTB, RTKN2, GPBP1, RGS1, H2AC12, TTC38, TRAF1, FAM111B, LSM5, CD3D, WEE1, PSIP1, MYBL1, CD8B, DEK, MAF, SH3BGRL3, RPS18, IER5, ZNF281, GSPT1, CCNB2, CSF1, IRF8, ORC6, ATP5MG, RPS19, RPS13, SFPQ, RHOH, TXK, CENPW, S1PR5, SLA, REL, KLRC1, FAM111A, RPL5, PABPC1, TMSB10, MT-CYB, GZMK, XAF1, PARK7, CTSW, ENO1, HJURP, CD63, FYN, SNX9, FTL, BIN2, CDCA2, HELLS, CD82, IL32, SIVA1, CEP55, LIMS1, MT-ND2, PSME2, PLEK, ITGB1, FGFBP2, CDCA5, LMNB1, PTP4A1, H1-3, DNMT1, RBPJ, ZWINT, GIMAP7, SMC2, SGO2, RPS28, ETS1, KIF22, MT-CO1, SARAF, AHNAK, EIF5A, MXD3, TYMP, TIAM1, VOPP1, IDS, RPL27A, RALGAPA1, DNAJA1, TENT5C, SSBP2, CHORDC1, ATF3, DDX3X, JPT1, CDCA3, TUBA4A, HNRNPF, PFN1, PKM, MT-ND4L, NUCLEOLIN, H2AC11, CENPU, RPL9, GNG4, MGP, XCL1, SPON2, HLA-DRA, HSPA1A, DNAJB1, TGFB1, DTYMK, HMGN2, ISCU, TSPO, INTS6, ZC3H7A, ITGAX, RPS14, RAD21, RAB11FIP1, ACOT9, PYHIN1, PCNA, CTLA4, GPR183, CLDND1, RPS27L, RPLP0, HMGB2, SRSF7, RPLP1, HSPD1, MT-ATP6, AP2S1, CCL3L3, CARD16, CKS1B, GZMM, RPS6, SLC2A3, HSP90AA1, CD48, HNRNPA3, LYAR, H1-4, LDLR, RPL10A, RPL29, ZBTB38, NMB, MCM4, RSRP1, DDX39A, IFI6, ID3, ECT2, CD69, BST2, FABP5, IFITM3, PTPN22, DGKE, FOXO1, PMAIP1, P2RY10, RGS16, RRM2, ARL5B, SYNGR2, IFI44, SC5D, PHACTR2, MAT2A, CRIP1, RRM1, ATP5PF, C21orf58, RPS3A, NUCKS1, EIF1AX, KLRG1, CDT1, JUN, CARHSP1, NR3C1, RPL39, TNFSF10, IL2RA, NME1, ITM2A, USP15, NFKBID, CHD1, LAP3, CD99, GZMH, TIGIT, CD74, NAMPT, FKBP4, ANXA5, BACH1, SHFL, APMAP, TRABD2A, RPL13, CLIC1, CKAP2, IL2RG, SPATS2L, DDX24, HSPB1, PLK2, H1-2
